Paper: PMC2882518
Source: Rummagene, which extracts columns of genes from supplementary tables. Genes are given as human symbols even where the study used another organism, and not in the table's order.

Column: v1.xml-Table_2-Cytokine
Genes (7): CCL2, CCL4, CXCL8, IL10, IL17A, IL4, IL6
